Source: Rummagene, which extracts columns of genes from supplementary tables. Genes are given as human symbols even where the study used another organism, and not in the table's order.

Genes (5): HYI, OPA1, AK1, RBM8A, ACTC1
Column: fpsyt-13-577857.nxml--Unnamed_0
Caption: two-fold difference before and after treatment, and 62 proteins showed differences less than two-fold (**Table 2**)  Western blot validations of potential biomarkers for paroxetine treatment response in MDD patientsHYIACTC1eIF4HAK1OPA1RBM8A

Paper: PMC9058070
